Paper: PMC8663782 (part 12 of 13)
Source: Rummagene, which extracts columns of genes from supplementary tables. Genes are given as human symbols even where the study used another organism, and not in the table's order.

Column: jciinsight-6-152288-s099.xlsx-epi_-_fluA_vs_healthy-Unnamed_20
Caption: Supplemental data set 3
Genes (509): HLA-E, CFAP43, DZIP1L, LRRC46, DPP4, TTC29, BMERB1, CSRNP3, DERA, ARMC2, SAT1, CST4, SEC14L3, HLA-B, CROCC, RPS23, CFAP263, EEF2, SEMA3E, SERPINB3, TMEM213, RPS18, NFIB, MUC20, IGFBP7, NOS2, SEMA5A, SCAND3, SLC13A2, DNAH12, BTG2, DRC11, STK33, ELAPOR1, SERP1, CFAP100, MSI2, CCDC33, SAXO6, PDIA5, DNAH7, RPS11, HLTF, DNAH11, CETN2, DNAAF3, PGD, HYDIN, CFAP45, TMEM190, CCDC88A, RPLP0, GPRC5A, FAT2, SPEF2, APOL1, RPS12, COL4A5, PTPRF, RPL17-C18orf32, ARMC3, RNF213, RPL9, SRD5A2, FANK1, ENPP3, ZNFX1, OAS1, CFAP77, ATP1B1, NWD1, SERPING1, TMX4, COXFA4L3, FUT6, PLEKHS1, RPL15, MT3, RPL19, FAM216B, SPAG17, NTRK2, CST1, PTER, MORN5, ANXA1, DNAI3, RPL13, WDR49, OGFRL1, DZIP1, GAL3ST2, RP1, CFAP52, CCDC171, CFB, RPS24, RPL21, GGT7, APOBEC3A, RPLP1, DNAH2, CFAP90, PSCA, MGST3, DNAH10, PARP9, F3, KLF4, GOLM1, CXCL16, TMEM232, MAP9, S100P, SFN, HLA-DRB1, SLC9A3, RPS15, PROM1, IFIT1, CLDN10, GPX2, MT1X, MAOB, STAT1, PKIG, RPL22, RPS2, IFI6, PARVA, LMO4, SMARCA5, ADGB, ALKBH5, CDH26, DYNLT2B, CFAP74, ADAM28, PRDM5, SPINT1, ITPRIPL1, CAPS, SRD5A3, RPS10-NUDT3, DHRS9, HERC6, RPL4, EPAS1, PCDHB5, ZBBX, ARSD, CFAP57, BBOF1, BPIFA1, GBP1, CDHR4, RSPH4A, RPSA, SAMD9L, IFIT2, ABCC9, AKAP6, SECTM1, MAP3K19, CYB5A, NMU, ADGRL3, RPL10A, LPAR3, TYMP, SLC26A2, RPL30, DNAH5, DPYSL3, RPS3A, EFHC2, TUBB4B, EEF1G, RPS27A, EPS8L1, RPL10, RPS25, PPL, SRGAP3, IFITM3, DDX60, OAS3, KRT23, ATG2B, SLC5A8, SUPT3H, DRC2, STRA6, HLA-F, ISG15, MT-CO3, PER3, ST6GAL1, SAMD9, RSL1D1, TTC21B, LSAMP, NAMPT, EFHB, XAF1, TEKT1, STXBP6, ISG20, MUC21, PCSK6, TEKT2, CTNNAL1, PRR29, MX2, PIK3R1, PCDH1, VSIR, SYNE1, SULT1A1, CC2D2A, DNAAF11, CYP1A1, PRDX3, TUBA1B, RPS6, KRT24, RPL26, FAM107A, B2M, DPYS, SERTM1, CCDC146, RSPH1, DMRT3, STAT2, TTC3, CPA4, HLA-DRA, CLCA4, CRIP1, ROPN1L, ERICH3, ANKUB1, COL21A1, TPBG, SEC14L6, HACD4, RDH10, LRRC49, DTX3L, AK7, FA2H, CDIPT, MT-ND3, TIPE1, FAM81A, DCDC1, GAS1, RPS15A, RERG, IDO1, CHST9, CFAP70, STOML3, CIT, CCDC80, ASS1, LGALS1, LY6D, ITLN1, PBX1, MRTFB, TUBA1A, CAPSL, PARP14, DTHD1, MUC5B, ATP13A3, RPL36A, ACKR3, ECRG4, SPINK5, CMPK2, ANOS1, MT1E, TACSTD2, WDR38, BEND5, SLPI, EYA4, MAP3K20, MX1, RPL11, CFAP144, CDHR3, ADAM22, IFIT3, PAPPA, RPL12, RPS19, ECT2L, RPL35A, CFAP54, ELF3, CIMAP3, RPL13A, ENKUR, LRRIQ1, CIMIP1, C11orf97, PLEKHA5, EEF1A1, DNAH6, NIBAN1, TTC7B, GLIS3, MYB, DRC1, ADGRF1, DAW1, H1-0, ATP10B, TCF4, OST4, HEY1, CP, ISLR, CCDC187, NR2E1, SRPX2, PACRG, IGFBP5, FBN1, SPATS2L, IFI44L, LIPT2, SLC23A1, CCDC17, MEF2C, RPL34, LRRC43, NRG1, PSMB8, VWA1, MSRB3, KRT7, PTPRN2, DYNC2H1, AKR1B10, PALM, WARS1, SPAG6, CHP2, H1-2, ODAD2, CDK14, IFI44, C1orf87, DNAAF6, STC1, TOGARAM2, SPACA9, PTGFR, CIBAR2, NEK1, RIMS1, CCDC170, MT1G, FOXJ1, RPS4X, DHRS3, KRT6A, BMP3, VCPKMT, SMARCA1, EPSTI1, MPV17L, FN1, SPATA17, CYP2J2, MYCT1, CFAP95, IL1RN, DUOX2, C12orf75, MT-CYB, OAS2, SPATA18, GAS2L2, TRIM16, FMO2, TFF3, PLAAT4, KRT13, RPS13, RPL27, PADI1, GXYLT2, STEAP4, RASSF6, ZDHHC2, TNC, ATP2C2, MUC4, TYW3, PDE7A, RPL37A, SFRP1, MS4A8, C6orf118, ITGA1, SPEF1, C1orf116, RPS27, IFITM1, PPP1R16B, TAP1, POSTN, COL6A1, SLC1A4, HBB, SH3RF3, CFTR, DYNLRB2, CEACAM5, TMPRSS11A, APOL6, CCDC81, RPL5, MGLL, DNAH9, GALNT5, RPS8, EEF1B2, IFI27, SYTL2, SLC25A6, PROCR, H2AC6, IGSF10, ID2, RPL23, RPS3, TMCO4, FOXN3, SPMIP6, RPS28, MACC1, RPL32, RCBTB1, RPL14, DUOXA2, SPRR3, ALOX15, ZMYND10, RPL27A, CLEC2B, DNALI1, BPIFB1, CD74, SCGB1A1, CLXN, RPL6, APCDD1, RPS20, RPL24, HOATZ, TUB, SERPINF1, PDZD2, MUC16, AGR3, RPL29, RACK1, ZNF214, ELF5, RPS14, ID3, CFAP47, SCARB1, CEP68, DNAI7, RPL39, ISL1, RPS17, SAXO2, GBP4, CFAP61, SNTN, SMCO4, HLA-A, CCDC152, RPL41, ANKRD66, MAP3K12, STEAP2, NOTCH3, KYNU, FBP1, SNCA, SDK1, RFX3, GBP2, CEACAM6, PLSCR1, SCGB3A1, RPS9, DNAI4, SCEL

Column: jciinsight-6-152288-s099.xlsx-epi_-_fluA_vs_healthy-Unnamed_25
Caption: Supplemental data set 3
Genes (2384): POF1B, NDUFS5, PLA2G15, CALM2, LRRC1, RARB, HERC3, HLA-DPA1, FLNC, RBBP4, BIK, STAT2, OAS3, S100A3, NEFM, RPL27, LAD1, NT5C, NDUFB10, NCK1, DSC3, MAGI3, ZNF554, MAP3K13, RPL7A, FEM1C, DHX9, LRRFIP1, TPST1, PACSIN3, ADGRL2, DNLZ, RAB2A, ZNF217, CABYR, ADAM15, MT-CO2, TRIM40, SEPTIN11, TNFRSF1A, APOL4, STAM, DEF8, KALRN, TMEM87B, SACK1A, SFXN4, PIK3R1, LAMP3, CYP1A1, GOLPH3, RPL35, IL1RN, MAP2, CKAP4, SOX21, SLFN5, DNAJC7, EIF3A, HLA-E, SCOC, NMI, DFFA, ACSL4, PRKCH, NDRG2, NEK7, VNN2, MAOA, APOL6, TOMM20, GRAMD2B, HECTD1, HMGB3, TRANK1, RALGPS2, PRRG1, GCNT3, UCK1, DGLUCY, CRYL1, KLK10, EPSTI1, KDM5A, RGS16, NDUFC2, OPA1, KRT78, CAB39L, UFL1, EVL, LPIN2, PNRC1, PPCDC, SLC15A3, MKRN3, CHD3, ADAR, PDAP1, LTA4H, SLPI, STXBP5, AGPAT4, SPSB3, EHD4, FOXC1, GALNT14, GRK2, STARD5, CPD, RFC1, ZNHIT1, COL10A1, PSMD1, TRAFD1, POLR2E, STON2, ANKRD65, TEX261, CTSB, ZNF600, HSPA8, ANKRD33B, SP140L, MACO1, IFI44, PPFIA1, SAP18, RCC2, STK39, ODC1, LATS2, MT-ND5, STT3B, DCAF5, JUN, GAN, SCAF11, CFH, TAOK2, UQCRC1, PPP1R12C, GABARAP, POMT1, MAP3K5, TNRC6B, TOP2B, KPNB1, RNF121, TPM3, TENT4B, SEPHS2, ANXA3, TOPORS, RALGDS, GABRQ, UQCRQ, ARHGEF12, FST, SRD5A3, ABL2, PTPN9, DCBLD2, CP, USP8, HDAC2, CFAP73, MDFI, FAU, H2AJ, CTR9, FAM110A, HERC1, H1-0, BBLN, MYL6, POLR2L, TFF1, BIRC3, NR4A3, DIAPH1, SRPX2, KRT4, COX6C, CPSF6, TMPRSS11F, SF3B1, MRPS17, ITSN2, H2BC12, CCL17, COPS6, FNIP2, B4GALT4, NDUFA11, PSAP, PLPP5, TMEM191C, H2AC6, AIDA, GSTK1, GEM, DOP1A, PRMT2IP, IBTK, ARL16, PITX1, GJB3, SAP130, GALNT10, GOLPH3L, NMT2, CCDC137, LOX, SEC14L2, GNG5, ZNF185, PKM, SLC22A23, EFTUD2, CD68, DDX54, ZNF250, ELK3, RALY, WIPF1, HEY1, IFNGR1, CCND3, CD151, NUDCD1, STIM1, BOLA1, NDUFB7, KRTAP4-8, FCGBP, TREM1, DOCK1, RPL35A, S100A4, PPP2R2D, MAP3K3, CCDC28A, LANCL1, HERPUD1, RAB25, NRBF2, CAT, RNF144B, EBNA1BP2, EIF4A2, PARP12, TAP2, RIPK4, HAL, HBA1, SMC2, ZNF436, KLHL21, ADAM28, UCK2, YWHAE, CPM, OCLN, RABGAP1L, DYNC2I2, ACP7, TMEM50A, ACVR2B, GCLM, TUBG1, APC, B3GALT5, MAN1B1, AKAP11, ZC3HC1, ZBTB7C, DUSP1, RAI14, ZYG11B, MDFIC, CD74, H2AC17, TMEM147, H4C8, TBC1D9, UBAC1, APOL2, BLOC1S1, RUBCN, TRMO, DSTN, RHOF, WNT11, UFC1, HDAC9, LMF1, ARF4, GFOD2, ST3GAL4, CTSV, BCL2L13, GOLGA5, CYC1, IRS2, VPS4A, UPK3BL1, TMEM126B, FRMD8, RNF40, NDFIP1, ALDH3A1, HACL1, DTX3L, MORF4L1, PRADC1, TFPT, TTC3, CRYBG2, DPH1, COX14, PEX39, PPCS, CLCN3, RPS12, TP53INP2, PELI1, CCAR1, XRCC5, TNPO2, CUEDC2, EGR3, APOBEC3A, H6PD, ARHGEF11, GOLGB1, ARFGAP2, DKK1, OPTN, PCNX1, MT-ND1, RPL18, OPN1SW, NLRC5, NOCT, PPL, YBX1, ZG16B, TLE2, IFT38, DNAJC10, THBS1, CCDC90B, OLA1, GBP3, NUDT3, RASSF7, MVB12A, RPS21, RPL9, PITPNA, ATP1A1, IL6R, EIF3L, UBXN2A, CCL20, TSTD1, B2M, RPS14, IVL, OXSR1, AP2S1, VPS53, TPM4, UQCR11, ZC3H7A, U2SURP, ADRM1, OAS1, EEF1D, INSIG1, ABHD5, DDHD1, LDHD, CSRNP1, VPS26B, GUF1, LSP1, MX1, KRT10, MAPRE2, RPS24, OTUD4, HERC6, EMC7, CALML4, LYNX1-SLURP2, IFI6, GBP4, TDRD7, DCLRE1C, BCLAF1, DLG1, LIMS1, FRAS1, FAM204A, NDUFB6, MGAT4A, BCL2A1, ARHGAP24, LAMTOR1, H2BC9, PALLD, CCDC186, ADNP2, MGST2, SLC4A7, IFT20, KIF27, GRHL1, GPR35, TUBB, GLMP, RPL30, ATXN7L3B, SRPRA, EGLN3, FBXO6, IL15RA, TRAPPC5, ARNT2, PTP4A2, MRPL41, TYMP, IL33R, VKORC1, CCDC9B, FXR1, DSC2, ACE2, C2orf68, KLF2, FOXP1, MED13, CXCR4, CXCL10, SLC24A3, FAM199X, NENF, ZFAND2B, RCBTB1, SOCS7, BACE2, ISCA2, HBB, TRAPPC10, MED14, IFI35, TCP11L2, PHACTR2, ARL14, ZCCHC10, IMP4, RPL29, ATR, MYO6, BMAL2, PLAUR, IFNLR1, RPL17-C18orf32, JOSD1, CHD4, PRELID1, COG5, TMC5, ECHDC2, DDX1, MT-CYB, NRBP1, SARAF, MTNR1A, DUOX2, HELZ2, CPSF2, PLAC8, TRIM8, ADAMTSL4, CST3, KATNBL1, HEPHL1, HAT1, PNKD, CLTA, ARGLU1, ATP5MG, COX6B1, UNC45A, ENTPD4, PRRG4, ACO2, MOCS2, ZNF770, SMCHD1, SPATS2L, PHAF1, MYH10, PPT2, SMC4, SF3B2, ZCRB1, TRIM2, TOMM6, PBX1, RHOG, GRAMD1B, TMEM9B, ZHX1, STXBP5L, MTDH, AFTPH, IQCN, NF2, KLK12, NHLRC3, UBE2D3, CCT2, RMND5A, TCP1, H1-2, NCF1, RPL10, CHTF8, RHPN2, VDAC2, INPP5D, MAK, PRSS3, TSLIG3A, PRKAR2A, S100A2, RHOB, TMED3, ITGAM, GULP1, SUCLA2, SLC25A28, KLF5, PPP1CA, RAPH1, SZRD1, GSDMD, DNAJC9, TRAPPC4, KATNB1, ADAM8, KDM5D, TMEM242, MNDA, RPL24, UTP4, SNPH, RAB43, EVI2B, CCDC85C, UFD1, NIBAN2, MT2A, IFIT3, ARL3, OXA1L, WARS1, APOBEC3B, SMPD3, TMEM87A, WDR1, PUS7L, ALAS1, CCDC190, PEX10, ATP6V0B, ASL, CNFN, CEACAM1, LYNX1, TSPAN4, SH3PXD2B, TSPAN5, BATF2, KIT, C12orf57, OASL, TRIM5, CYBC1, MAP3K11, TSPAN3, HADHA, AHCYL1, PILRB, UBLCP1, CCDC25, EI24, PPIA, KCTD9, CACFD1, GLCE, UBE2J1, PHLDA3, MAL, OGFOD3, ELOB, CAMLG, PSMA4, DDAH2, SRSF7, TNFAIP2, ACTR2, RPTN, RPL13, GRHL3, RNPEP, RAB10, MUC20, AMFR, TNRC18, CBR1, SP1, EID1, MAP3K9, ZFP91, NARS2, SOX9, CFAP184, IFITM10, C3orf52, EDEM3, MTPN, TMEM171, TRIM22, MBD4, MT1G, RETREG2, DDRGK1, PLS3, NXF1, ATG9B, RPL34, TRIM33, NTAN1, STRBP, ZCCHC17, SPECC1, STK17A, SLC2A6, HES1, COXFA4L3, ATP5MJ, USP18, WNT9A, SOX15, EPRS1, ABCG1, TMPO, HLA-DRB1, RNF122, ATP2B1, DDX46, YTHDC2, COX7C, MADD, RAB30, DPM2, CLIP2, SPATS2, FOS, CA2, CDH3, OTOP3, TAF7, PNP, LTB4R2, CEACAM6, KAT2B, HCLS1, ALOXE3, OAT, PCM1, SBNO1, LIMCH1, SEMA4A, RRAS2, SRM, FOLH1, SLC52A2, CS, PMVK, ACTR1A, FAT1, LCP1, FXR2, SNRPB, PRSS23, HNRNPU, OTUB1, VPS25, XG, PPP1R15A, PREB, IFT88, FOXN3, TRNAU1AP, RPS3, HS3ST2, RPL8, IRF6, CAPN5, PDZD8, NAP1L1, RYBP, ATG9A, ELP5, SPRR2F, IRF1, SECTM1, ST3GAL1, PHACTR4, UXT, GSTCD, NRIP3, DUSP6, SIRT5, PI4K2A, RICTOR, SPIRE1, COA3, IRGQ, SERPINB2, SLC35E2B, BPNT2, RAB17, VTCN1, PSMB7, SLC48A1, ZDHHC20, RASD1, SURF2, GLTP, TMX4, GADD45A, NGRN, SLC25A5, DDX27, CAMK2D, SYF2, PTPN13, TREX2, PDK4, MYC, SRP54, MAPK9, MAP3K2, GLUL, HEMK1, FNDC4, CAPN15, DLAT, MALT1, NCCRP1, GJB5, XRN2, TAF10, A2ML1, DTNBP1, SCRN2, DOC2B, RPLP0, UBC, FAM180A, TNFRSF10D, NFKBIA, FOXO3, TRIM14, ZKSCAN5, ADGRE5, TAGLN2, CEBPB, TMUB1, HSPA14, TRIM25, CLINT1, CCSAP, MRPL18, RPS23, GOLM2, DYNC1H1, VEGFC, GPNMB, PET100, ZNF844, ADGRA3, LDLR, PPP6R1, DCAF8, GNE, IFT54, ZNF598, CEP85, MAVS, ZSWIM6, MICAL2, TRA2A, AGR2, CHMP4B, ZFAND6, IK, TNFRSF1B, MSMO1, TMEM79, BST2, CXCL8, PAX9, MICOS13, MAP4K4, SPRR1B, RBM33, PSMB8, ABCF3, HNRNPH1, WDR83OS, TTC1, DNM2, S100A14, MXD1, SHISA2, STK26, NASP, MAPKAP1, DLL1, GRN, ATXN7, MYO1B, MRPL24, ACTN4, SIVA1, BCAR3, ID2, YPEL2, EIF2AK2, PPP1CB, NUCKS1, LILRB3, REPS1, LYRM2, ZNF292, CEP135, LSS, OAS2, HNRNPR, TMEM134, RNASE7, SORT1, ALDH1A1, RPS15A, OXLD1, RACK1, RGP1, TBC1D22A, ERRFI1, RBM42, SSRP1, TSSC4, ARID5B, DST, PSENEN, KRT6B, SFTPA2, MYL6B, SNRNP200, MOB1B, ITCH, NDUFB8, PSMB9, CCDC125, HGSNAT, AGO1, ABHD4, TBL1Y, TMEM106C, BPIFA1, RPS10, KIAA0513, MX2, LPIN1, PGP, STK38L, HIF1A, PKP3, STAU2, THRB, G0S2, ELF1, CHMP1A, GCHFR, HPGD, GLG1, DUSP4, RUNX2, CD2BP2, S100A9, SOD2, NCEH1, ADGRG6, RPL32, KRTCAP2, RPL6, PAN3, CT83, C2CD4A, RTF1, IL22RA1, MCL1, TOP3A, CRYBG3, TLR4, ERO1A, CPEB3, CPSF1, ETS2, ARL5B, RESF1, GBP6, CCR1, CGAS, PPM1K, CAPNS1, CDH1, NSUN7, ACSL1, SUPT16H, PLEKHA1, MYORG, SYTL1, HS2ST1, APOBEC3C, TMTC1, EHD1, ZMYND11, NR1D2, SNX4, ECHDC3, SLC2A8, CAMSAP3, YTHDF2, CACHD1, MRPS6, RPS4X, PGBD5, MRPS18B, PIGA, HDGF, DHX29, TSPAN9, EIF1AY, HSPA6, MMACHC, PRKAR2B, RPL27A, ZNF408, RIN3, FAM43A, AP3D1, CKS2, CSNK2B, SOCS2, ATG2B, CNP, PRMT5, CNN2, SRP72, CYP1B1, IL1A, RELL2, H2AC25, AKAP8, MT-CO3, CDAN1, CXCL17, HEBP2, SMC1A, SBF1, ABCF2, ANGPTL4, ABT1, TMEM160, KIF21A, RAB31, WBP11, SAMD9, H4C5, UCHL5, POLR2J, SLK, LIPE, SCNN1B, LRRC10B, SEMA7A, TUBB4B, ECM1, B3GNT8, ZNF652, PARP14, GNB2, CLTRN, BCO1, BPGM, COP1, BOP1, SCGB1A1, TMEM80, RASSF9, AMOTL1, EMC3, PEX26, CDKN1C, ERCC3, ZNFX1, FAS, DCTN3, MED16, DNAJC5, F2R, FAM25A, CDKN2AIP, EMC10, NONO, DDA1, ZNF106, CALM1, RUNX1, RPN2, LY6E, CTSS, SMIM29, PLSCR1, CSDE1, TRIP12, TSPAN14, OSBP, BRK1, CASP1, PLXDC2, SESN2, PLK3, CHMP5, PRDX1, CLDN3, GIPC1, DHRS9, ADAT1, CCT5, SOCS3, ASS1, PYM1, CDK5RAP2, RBM8A, SRFBP1, MSH6, C9orf85, XRCC6, MARK3, ZBTB35, FNDC3A, ARL4A, SLC7A5, UBTD1, OGA, PML, PMAIP1, GSPT1, SNX30, RAET1L, TACC1, YIPF2, HRH1, COG6, RFC3, VNN1, AAMP, AP3B1, BTN3A2, SFN, SARS2, CAPZB, LRATD1, RNF5, TMBIM1, SAMHD1, ITPRIP, CWC15, IFI27, SLC5A8, EIF6, HDAC3, CYFIP1, USP9X, CNIH4, KIDINS220, GBP1, TPBG, DHX32, UQCC3, LIG1, PRXL2A, SLC52A3, GPR137, R3HCC1, PGD, CES2, MRGBP, C11orf96, PMCH, YWHAG, PABPN1, IFITM2, NACC1, RGS20, PRRC2C, OS9, SP110, ERV3-1, ARK2N, GRPEL2, SLC66A2, TJP1, CHCHD5, POLR2C, CAP1, STAT3, GALNT1, SPINDOC, RAB1B, HSH2D, METRNL, DEXI, EIF4G1, NDUFS7, TIMM50, GJB4, ATP6V1F, ATP13A4, LY75-CD302, MSH2, ANXA11, SPATA2, MAP7, HNRNPAB, CAPN7, WSB1, COL6A6, CAMK2N1, PPP1R1C, COPS9, TUBA4A, SCD, SNX6, NCOA2, GPX2, UBXN1, CXCL11, RPL37A, FBXO36, RCOR1, ZNF556, INHBA, METTL9, ABCB9, INA, ZC3HAV1, CLDND1, PRDM1, POLDIP2, STX11, LAMA2, NTHL1, TMEM184A, NPC1, WNK1, TMPRSS4, FAM168B, CCNG2, DNAJB4, ID4, RPLP1, NT5C3A, NOP53, TRIM69, EFHC1, KLF6, C11orf98, TMF1, ZNF431, BCAP31, OSBPL1A, EIF4G3, ZBTB37, CDH23, GALNT3, DDIT4L, CTSC, PHF23, ASH1L, CFL1, SFRP1, KLHDC7B, ETNK1, GNG12, DGAT1, ZNF655, PIK3CG, ZFAND2A, MFSD12, KLF11, SERPINB11, NDUFA6, IGFBP3, MUC16, MRPL12, NFAT5, CSTF2, MLKL, BAP1, IL15, SERPINB4, H2BC11, SLC19A2, ABCF1, BZW1, CHCHD7, POLB, SHISA5, S100A6, UCP2, RPS13, CIB1, PARP9, STARD4, ERVK3-1, SUPT6H, RMDN3, TICAM1, CDKN2A, ZFYVE19, ANXA5, RAB18, HNRNPK, NAT1, TEX264, TSC22D2, NECTIN4, H3-3A, GRHL2, ARFGEF1, LIPA, RNF103, HSPA9, SLX9, DDX3Y, PDCL, BAD, ZBTB43, IER5, NET1, ZNF316, MICOS10, KLHL18, ARC, DNASE1L3, YPEL4, IPO8, RPS25, TSPAN1, TAP1, GPT2, NCOA4, ZNF460, PLA2G2F, MRNIP, WTAP, NDUFA2, EVI5L, PHF20, FGFR1, SLC44A3, SLC31A1, GTF2IRD1, SDHAF2, FBXL18, RBBP7, CARHSP1, CCT3, RPL21, MYOF, TIMM17A, YIPF4, LBHD1, GAPDH, USP22, PTEN, TSC2, ARHGAP21, TRIM31, NHP2, LPCAT3, B3GNT7, USP9Y, NUCB2, ESAM, PFDN5, HMGA1, PLA2G4A, ST8SIA4, ZKSCAN1, TMEM45B, G3BP2, HERC2, GGH, IL17C, CFL2, PISD, HPSE, PPIF, TMSB10, BTN3A1, ALDH1A3, NCS1, MEFV, SNRPA1, BICRAL, MRPS24, PAX6, SEMG2, KLHL2, MRPL55, FABP5, ZBTB2, SMIM19, ZDHHC9, ZFP36L2, YBX3, FUS, PFKFB2, GRB7, EXOC4, EHD3, PTGER3, PHTF2, NRDC, AMOTL2, CLK4, XBP1, YKT6, TIPARP, C9orf78, TMPRSS13, MAF, PLCXD2, WASF2, CLIC3, CD274, TIMM10B, EIF3I, MECP2, RTN3, TGOLN2, PSMD8, PLAAT4, GATA6, TSC22D1, UPF2, BRD4, MAP3K8, DAPK3, PTCD2, PLAU, C19orf53, UBE2Q1, DUSP14, MET, TPR, SLC25A45, STIM2, PACSIN2, ATP5F1A, USP30, PPP1R2, SLC35B1, ABHD3, PEX2, BZW2, MUC15, ANKRD36C, RBCK1, RECQL, CLDN17, KRT80, SNAP29, SPG21, RPL14, MAN2B1, MRPL1, PSPC1, KRT19, NELFE, RNF39, MYO19, FAM234B, ZNF587, ENTR1, GMPR, ISG20, KNSTRN, ZNRD2, PSMB4, ARHGDIB, ZBP1, CST1, VDAC1, TBC1D14, AGPAT5, AKAP9, SERTAD2, FEM1A, TNIP3, MINK1, SNAI1, S100A8, JMJD1C, ITPK1, H2AZ1, NEXMIF, RPS18, SCO2, XAF1, PPM1G, TM9SF3, LSM6, ULBP1, DRAM1, RIPK2, CYP51A1, FBXL19, GOT2, DDIT3, BNIP2, QKI, NDUFS8, TINAGL1, RIMKLB, BAG5, PHF14, ENOX2, CENPB, KCNMB4, ARMC10, IDE, SLC25A11, SAMD9L, SPDEF, SCAND1, OSBPL8, CD47, ACAP2, RNF181, DNAJC2, HR, SPINK6, SLC26A4, ETV7, NEURL3, TBC1D16, SKAP2, LUZP1, SLC25A3, HBA2, SNX27, CAPN1, IL1R1, LMO4, ACTN2, AVPI1, TESK1, RIGI, PPP4R3A, TMEM183A, RTCB, CLASP2, IL32, PTGES2, ACOX1, PLEC, AP2M1, PSME3IP1, HLA-DRA, BTBD9, ARHGEF35, A4GALT, TCIM, SNN, POLR2G, CHST2, CCDC68, SERPING1, PRDX6, KLK13, C1orf116, IFITM1, FAM32A, PITPNM2, RPL26, ZMYND8, HNRNPA1L2, PIK3R3, ENPP4, FCGR3A, IQSEC1, CERK, PSMG3, E2F1, MACROH2A1, SERPINE2, ARSG, NBPF26, HSPA4, ZFY, RPL13A, TAGAP, DKK4, EPM2AIP1, SLC25A6, SMARCE1, AQP9, NAA25, GMDS, COMT, ADGRF4, ESRRA, DDX3X, GOLGA4, SRGN, ARID4B, RPL19, CTNNA1, LPCAT2, LRRC32, SEC63, ATP6V1C2, FCHSD1, ELOA, PRCC, DAPK1, IRF9, RSRP1, ARL6IP1, SLC12A7, ZNF212, COBL, FNBP1L, GNAQ, TENT5C, STAT1, PIK3IP1, PLEKHM1, NDUFA13, MIMS1, URI1, PSMF1, ITPKC, NR1D1, ALOX5AP, MAL2, PRSS8, CLEC2B, KLF4, RRBP1, IDI1, DUSP10, NDUFV2, ZNF264, PHB1, ATG4A, ZDHHC23, MEGF8, TMEM253, DUS1L, PSMC2, CMPK2, TRIM38, HERPUD2, RAC1, TBC1D8, DNTTIP2, CRACR2B, SIX3, DCAF16, PCMTD1, ZNF165, TSNAX, AGTRAP, PIN1, NDUFA5, TIMM22, KLHDC2, NAT9, UBE2K, DRC10, C15orf62, ELOF1, ZXDB, SMS, RASIP1, GET3, EHBP1L1, NDRG1, MFN2, PTPN11, MRPS12, RAB5C, MAFB, CLIC4, HSPB8, TOB1, MUC1, CTU1, DDOST, SAR1A, ZNF101, GALNT5, KANSL1L, ZNF267, MALL, SEC61A2, CPNE3, ATF1, GPSM2, HNRNPUL2, SEMA3A, ADGRF1, DDX60, NCR3LG1, MYL12A, PAIP1, AIMP1, FFAR2, MT-ATP6, PPP4R1, MGST1, PRKACA, WASHC2A, GBP5, RPL41, NIFK, MCUB, HS6ST1, SETD3, AQP3, ZNF428, TAX1BP1, ATP13A2, ATF6, VCAN, RASSF6, LGALS8, SYAP1, MT-ND3, SERTAD1, ATAD3A, THEMIS2, CD99L2, P4HB, AREG, MLX, CDKN1A, SYTL4, CLK1, LCP2, CNN3, HERC4, ITGB8, SOCS1, HMGB1, SPACA6, MTX1, NEDD4L, PTGR3, EGLN1, VGF, PIGX, CHST12, SPRR2A, CROT, KIF13B, CYB5R1, ADD1, KDELR1, GPRC5B, PALMD, LGALS3BP, CLTC, IFNAR1, FUCA1, TUBB3, PHF11, UBE2D1, SLC17A5, TMEM161B, UPF3B, H2BC26, C15orf40, RPS8, CYP4B1, NR4A2, FAM120A, AHCTF1, UMPS, GABRP, GANAB, DIO2, ISG15, FRMD4B, ING2, IFIT2, ZNF83, IDO1, GPRC5A, PITPNM1, SNF8, LMO7, PRSS22, ZNF91, GAS7, ARFIP2, RPS7, CD63, TMEM41A, CLDN12, SEMA3B, SESTD1, TTC12, KIF1C, KRT24, DCAF13, LRG1, ZNF37A, NFIL3, BAZ1A, FAM117B, KCTD2, TMEM59, FTH1, FBXL17, KIF1B, APOL3, CHMP2A, EGR1, FCGR3B, SPSB2, ATP2A3, PCGF5, MICALL1, UBA7, CALB2, RPS16, RPL4, SHFL, EXOSC9, UBE3A, WASL, FHL2, DHX58, TSC22D4, BCL2L2-PABPN1, RC3H1, RPS27A, PIGF, RNASEH1, ZNF692, MZT2B, TRPS1, IFIT5, PPP2R1B, PNLIPRP3, ANKRD36, UGT1A6, CCT7, UPP1, B3GNT4, SLURP2, CSTB, PCBP1, XRN1, CLDN23, TNIP2, FUT2, EML3, PSMC1, EEA1, SP100, SERPINA1, KRT13, QSOX1, RABEP1, RPS9, RPL18A, ZNF438, CDK5, TOMM70, SLC35A4, FLNA, VCP, MCU, SORBS2, FER1L6, PI3, RNF213, NCOA1, IWS1, DYNLL2, NACA, SLC2A12, NOS2, RPS6, EIF2S2, DAXX, RBM3, ING1, SOX4, RPL23, CHMP6, NFKBIB, UBL3, ESCO1, LDHB, FGFBP1, PSME3, NUPR1, FRYL, MAF1, EZR, WDR55, MARK2, SORBS1, NDUFB4, YTHDC1, DDIT4, SLC30A1, ST6GALNAC1, YWHAB, SPRING1, SMURF1, ATP5F1B, WFS1, ABLIM3, CLIP1, PLEKHG2, STEAP1, HNRNPH3, KLHL41, POU2F3, CEACAM16, CBR3, AKAP12, IFITM3, IRAK1, EMC6, MAPKAPK2, FKBP15, SERINC2, CHD8, SFT2D2, BCKDHA, FBXO9, BCAP29, COPB1, PARM1, SMAP2, HSPBAP1, TMEM140, HAUS5, IQGAP1, VPS13C, ELOVL7, RSAD2, FANCD2, PSCA, RASAL2, PFKL, PTPRK, AHSA1, SGMS2, CCDC71L, GSDMB, URGCP, USP3, APOL1, SERPINB1, SOX7, ISY1-RAB43, ARSD, EEF1B2, LIPH, ICAM4, SERPINB8, EIF5, ICAM1, H1-5, VDR, CAND1, UTP15, SETD2, BICD2, PRRG2, USH1G, GCOM1, COX4I1, GTF2I, INPP4B, TTC9, UBE2B, PPT1, GLCCI1, STATH, VIM, PSMD2, MAT2B, OTUD1, GRB2, CIAO3, TLE5, CXCL2, PPHLN1, ANKRD50, BLVRB, AQP5, TGIF1, ADAM9, GPR108, HINT1, TMEM203, GCN1, PRPF4, MYBBP1A, GOLGA2, ENDOG, KRT39, MAN1A1, HIVEP2, RPL39, DHX15, COX5B, JUNB, ANXA1, FKBP2, SIK2, MGAT5, PHF20L1, MLF2, RAPGEF3, RTP4, MIEF1, PTGER1, GTF2F1, ZFP36, DNASE2, INTS2, DLL4, MAP3K6, ATF3, TMED9, GNA15, PGK1, NPTX2, PRKAB1, TXNL1, SEPHS1, CDC42BPA, CHI3L1, ZNF426, RPUSD1, SPATA2L, IFI44L, MSRA, COPB2, WFDC3, RITA1, TRIR, SPRR3, IRF7, HLA-G, SERP1, PHLDA2, USF2, TM2D2, MCM3, RBMS1, ITPRID2, TUBA1A, EIF2B4, ALDH2, VWA1, TMEM139, RPL38, IPMK, R3HDM4, NDUFB2, UBE2M, C11orf68, PIEZO1, SDHC, POLR2I, TMEM154, PELI2, YME1L1, CD59, KIAA2013, PREX1, NMU, ARID3B, ZBTB38, UBA52, RPS19, RBPMS, B3GNT2, WWP1, THOC3, CD14, OR4D9, MUC21, JTB, ABLIM1, POLR1A, CPEB2, PHB2, ELMOD2, RNF128, HMGXB3, RPL22, ARHGAP5, GADD45B, ARRDC3, ARPC2, FAM89A, PDCD6, CCT6A, ANKRD10, PSME2, AFF1, NDUFAF8, RNASEH2B, ATN1, RECQL5, ETNK2, RWDD1, TPRG1L, PNPT1, DENND4A, VTI1A, SERPINB5, BASP1, NUDT1, CBX4, HNMT, H2BC5, GLRX, MINDY2, RPA3, IGF2R, EYA1, SMARCC2, CSNK1G2, C1orf122, SRSF3, CXCL3, HBS1L, IFIT1, ITGA2, LSG1, RNASEK, RPSA, CLIC5, FBXL3, PTDSS1, KEAP1, VCF1, ZHX3, SNRNP25, TMEM167B, UQCC4, SERPINB6, TMPRSS11D, BTG2, DYRK2, HLA-A, FYRD1, IL3RA, MYD88, CCDC82, OSBPL11, ENTREP2, FBXO25, SVIL, VDAC3, PCDH17, KANK2, BDH1, UBXN6, CYP2F1, WDR91, TUFM, GAST, PTPRU, GLI3, MSRB1, PLXNA1, MIA3, ACTG1, RUFY3, CD82, UQCRH, RDH10, SPECC1L, SP8, KLF10, EIF2AK3, RPS5, PILRA, EIF4G2, ZNF148, KLK7, HSP90AA1, PLAAT2, EREG, DVL3, NFATC3, PRPF40A, TNFSF10, RHBDD2, TAF1D, CLIP4, PDCD11, ETFB, SLURP1, SPATA13, B4GALT5, ARRDC2, AFG3L2, ARHGAP35, DICER1, LURAP1L, SHOC2, SYS1, H1-3, SIX4, SOD1, SEPTIN9, RPS11, TPP1, CCDC93, MUCL1, LYPLA2, GNA13, CSNK1E, MAN1A2, ARLN, ABHD17C, H3C10, SPINK5, VILL, MPZL1, EEF1G, NOSIP, MTFR1, SPINK7, LYPD3, DAPP1, CDK12, COX8A, LAMTOR5, SCAMP3, HNRNPUL1, GM2A, SLC39A3, SKA2, TRAPPC2L, ATRX, TEAD3, PIM1, PARG, PSMC3, TMPRSS11A, TMCO4, PLOD2, CLPX, BMP2K, RPL11, PHYHD1, CIMAP1B, FMO3, LRP10, RPS19BP1, SCNN1A, RPL5, TRIB3, TOPBP1, NKX1-2, FNIP1, HTATSF1, CCNI, PAGR1, CKB, IFIH1, GBP2, THUMPD3, KCNK6, MBIP, ZBTB18, STEAP2, MTCL1, ZNF668, RAB11FIP5, KTN1, ECE1, SLC60A1, FEZF1, UPK1B, CDK6, TRIM21, CDC42, LAP3, RND1, EIF4EBP2, SEM1, TUBA1C, PEA15, DNAJC8, MMP13, NSD1, DDI2, LAYN, USP7, ARFGEF3, LGALS9, JMY, TIMP2, RPLP2, TMED8, TBC1D13, CCNL1, TMCC3, SLU7, SLC16A9, ACADM, DDX60L, RARG, JAK1, APPL2, ELP3, TMEM222, UBE2G2, NIN, MT1X, HM13, MXI1, WBP1L, ATP13A3, GGT1, MPZL2, KLK5, PCYOX1, TPT1, RPS4Y1, TANGO2, BTN3A3, MFF, PPDPF, VSIG10, OTUD7B, VTI1B, DYNC2I1, TMEM123, CDC42EP2, ENTPD6, RPS3A, FLNB, SLC12A9, APLP2, GRK4, RARRES2, CDC37, ZFYVE26, IFI16, COXFA4, PPP1R7, AHCY, ELOVL5, TEAD1, SAMM50, PRP4K, PTGR2, RPL15, HES4, BLVRA, VIPR1, BTG1, VMA22, MRPS11, PPP4R2, TNFAIP3, SPRYD3, DMKN, GMPS, TXNIP, MYL12B, RBM43, COPA, AGER, ZBED4, ZNF555, CALD1, TAMALIN, H1-10, DCAF7, MYCBP, HMGB2, RC3H2, PDP1, ALG3, MARCHF5, TAF4B, RABL6, RPS20, CYP2R1, ALDOA, SLC25A23, PLPBP, PTAR1, ARHGEF37, HERC5, SMOC1, RBP1, APOBEC3F, EIF3K, NDFIP2, LRRC47, ATXN7L3, ETF1, MBOAT2, S100P, LARP1, KIAA1191, OSMR, SRP14, TMPRSS2, NRARP, CHMP3, PABPC1, RAD18, RGS2, GAPVD1, KDM5C, GAB1, RPS10-NUDT3, SIRT1, UTY, NCOR1, ZNF75A, RPS29, TMPRSS11E, BCR, SLC38A2, DMTF1, HMGCS1, ZYX, CUL3, GNL2, UBE2L6

Column: jciinsight-6-152288-s099.xlsx-epi_-_COVID_vs_fluA-Unnamed_10
Caption: Supplemental data set 3
Genes (617): CBX5, CTBP2, LDHB, MACF1, CYB5A, AMACR, SERF2, RPS13, TPGS2, PRPF39, CALM1, ADGRF1, CFAP276, LDLRAD1, PROS1, CLXN, NDUFC2, RPL5, IFNB1, RPL13A, MX1, AK7, ADIRF, PCM1, TTC39C, MT-ND3, CFD, DCTN3, SAXO2, IGFBP2, PKIG, ESD, DUSP18, RPL27A, CETN2, C11orf58, LAMP2, CYB5D1, TMBIM4, PRR29, CAB39, STAT2, RSPH4A, SAMD9, NQO1, RPS14, LSM5, OXCT1, VTA1, EIF2S3, OSBPL1A, SLC30A9, ZFTRAF1, IFITM3, CXCL9, CDKN2B, GAPVD1, RPL21, MUC16, ICMT, SCRN1, MSI2, IGFBP7, IK, SET, LRP11, SMIM14, CD164, EMB, NT5C2, PLSCR1, ATG14, HSPA8, GRHL1, LLGL2, RPL4, CD59, SMG1, TOMM6, RAB1B, CALML4, GET1, HMGB1, EPCAM, SKP1, ANXA2, COPZ1, TYMP, GALNT11, APLP2, LPAR3, RNF220, PIERCE1, IFITM1, PCYOX1, CFH, WDR70, SCO2, CTSH, SH3BGRL, CHD2, NUCKS1, NT5DC1, LYPLA2, IPO11, LMO7, RPL13, ENAH, DZIP3, DSTN, CFAP144, ANKRD36C, NDUFS6, SELENOW, CYSTM1, YWHAB, LRTOMT, ZMPSTE24, CCNDBP1, NUDC, IFI44L, SEMA3C, S100P, DCBLD2, NAP1L4, CHST9, IFT22, CABCOCO1, KTN1, IFT54, TOMM20, ANXA7, CIPC, NR1D1, HOATZ, SRP9, ASCL3, WARS1, GNAS, CD81, PDP1, NUCB2, DYNLT1, CD99, RPS27, CIMIP1, RPL24, CIMAP3, BLOC1S2, COMMD3-BMI1, ANKRD66, SUMF1, CCDC144A, RRAD, HLA-F, IFT25, PARK7, TTC3, OAS2, IRF7, NUDT3, CAPS, HSP90AB1, VGLL4, HSP90AA1, UGT2A2, HEXIM1, TSTD1, KIF5B, ANKMY2, SP100, ERGIC3, ZNF658, ICAM1, HSPB8, SNRNP25, GBP1, BPIFA1, LCN2, IFI44, H1-0, SEPHS1, COL21A1, SMARCA2, CAPS2, LYRM2, ALDH3A2, DNAAF6, SOAT1, FUCA1, ARRDC2, DCDC2, PPL, FAM174A, LRRC46, PTPRF, UACA, TEKT1, RPS11, MDH1, SNRPN, SPNS2, EFCAB10, PPIL6, CD24, TPPP3, GNA11, IRF1, RPS3A, MPC1, BLCAP, SLC23A1, CEACAM5, MUC1, ALCAM, NEK11, UBXN10, PLEKHM1, RTN4, ARL3, HDGF, PIH1D2, ABHD2, HES1, SUGT1, CHURC1, TTLL3, ALDH3B1, DYNLL1, SCPEP1, PARD3B, TMED10, MPC2, MRPL48, H2AC25, BCL2L11, HLTF, NDUFB2, H2BC9, SLC27A2, CLIC6, ADH1C, CCDC170, TIMP2, ODAD4, UFL1, GSTP1, DYNC2LI1, MACROH2A1, ARLN, CUL2, MXD4, MRPL27, MDH2, DNAJC3, GSTA1, RPS27A, DLEC1, MT-ND4, BRK1, KRT80, HELZ2, RB1CC1, PRDX5, DRC9, RPS8, EPS8L1, ZMYND10, CCDC146, ZC3H6, TSPAN19, EEF1G, CALM2, DAZAP2, KRT23, OSMR, NLRC5, OAS1, OAS3, TTPAL, LY6D, SPACA9, GFM2, LGR4, PTGES3, OAZ1, PRDX3, ERICH5, SPRR3, DPY30, LAMB3, ENKUR, ATP2A2, UPP1, RPL27, VPS36, ARMC3, PSMA7, GFOD2, DNAJA4, AVPI1, SAT1, TMEM203, NAT1, SECTM1, ATP5PB, IL5RA, HERC6, CCAR1, SARAF, NPHP1, IDH2, UBQLN1, ARL6IP5, C22orf15, EPAS1, MUC4, CEACAM6, ARL5A, HSPA4L, ROPN1L, RYR3, PALMD, GSTA2, UQCR11, MXD1, GLIS3, NDUFC2-KCTD14, RPS6, RPL10A, NDUFA5, CDS1, FAIM, COXFA4L3, SERPINB11, KIZ, OXSR1, SPRR2A, RPL9, HLA-DRB1, NDUFS5, SPATA18, SLC16A9, RIOK2, LRRC10B, STRBP, NOL7, ALOX15, PLEC, MAGED1, DYDC2, EID1, PCDH1, DNAI7, CIB1, ACSL4, ARMH4, SCCPDH, INHBB, SLC38A2, IFT57, TAP1, PPP1R36, TAGLN2, PSMB4, PLEKHF1, HNRNPK, CNBP, TUBA1A, FAM184A, IGFBP3, ITGB3BP, PRR18, CDC42EP4, SCGB2A1, CAPSL, DNALI1, MAP3K19, CD274, GON7, BPIFB1, SLC31A1, PRDM1, RNF213, PHPT1, PROM1, RSAD2, EEF1A1, LRRC8A, RPL41, DHCR24, SDHC, HNRNPA2B1, FAM216B, ZNFX1, MT-ATP6, NAP1L1, WNK1, MT-CO2, ECRG4, RPL6, RPL39, PLCB4, ATP6AP2, UPF3A, OXTR, HOOK1, SPAG6, TSPAN3, RPL22, SLU7, CWH43, UNC119B, HIPK1, H3-3A, RPS10-NUDT3, TSPAN1, CFAP206, USP47, ZC2HC1A, KIF21A, SYAP1, ATP5F1B, S100A16, LRIG1, EEF1B2, MOB1A, SPA17, NGRN, COPRS, ULK4, GBP2, STOML3, AHCTF1, HSPD1, CMTM4, C12orf75, RPS15A, SRRM2, RESF1, DUOX2, HMGN3, MFN1, RPS20, ITM2B, MLKL, COXFA4, PEBP1, RASA1, SERPING1, TXNL4A, DDAH1, CXCL8, CFAP90, KLK10, SRP14, PPP1R7, AZIN1, IFT20, HMGN2, DNAI4, HECTD4, DPCD, TRIP11, TOP2B, TUBB4B, RSPH1, RPN2, RPS23, TAF10, ERICH3, PSENEN, WLS, MT-CYB, VCF2, EIF1AX, SCEL, NTS, CFAP263, KCTD12, NELL2, FOXJ1, RALB, DYNLRB2, TM9SF2, TIPE1, DNPH1, FAM81B, ALDH2, IQCK, KIFAP3, CFAP298, UFC1, MAP6, CCT6A, CCT7, CTNNAL1, ADGB, CCNI, CDC42, ZCRB1, DRC1, TRIM25, NWD1, RPS27L, PDCD4, COX7C, PFDN5, DDX60L, HIPK2, CXCL10, ATP1A1, DNAJA1, MORN2, MAP1B, BASP1, MEAF6, IDO1, MS4A8, RPL15, NPM1, MFSD6, SMYD2, RUVBL1, SOD1, SAMD9L, HDDC2, CLU, RPS4X, CAT, RNF223, PSMD10, SCGB1A1, CFAP36, HNRNPA1, RCAN3, TMEM50B, YWHAE, DUOXA2, PLXNB1, PNKD, APOL6, ADH7, ATP5IF1, UGT2A1, SPRR1A, LSM4, MST1R, BEST4, KRT6A, XRN1, NUPR1, GDI2, CIBAR2, HACD3, FAM229B, TRIB2, RPL17-C18orf32, ZNF664, POLR2I, MAP9, SDCBP2, XAF1, SF3B2, GALNT5, ISG15, HINT1, FXYD3, CYP4B1, HHAT, SPMIP6, H2AZ2, NFIA, SELENOP, ATRAID, MIMS2, MX2, SLC35A3, TRIP10, ATXN7L3B, SRI, TMSB10, FBXO11, ECT2L, TCIM, EBNA1BP2, HBB, KLF4, AKR1C1, PLAAT3, FGF14, PARP14, SEPTIN7, KDM1B, MLF1, PRPS1, POLQ, B3GNT5, DDX5, ALDH1A1, PRDX1, CCT3, CES1, SNTN, CCDC181, RACK1, TMEM231, RPS24, CFAP126, RFK, TMBIM6, NFIB, NAT14, C5orf15, TOMM7, S100A9, GTPBP4

Column: jciinsight-6-152288-s099.xlsx-epi_-_COVID_vs_fluA-Unnamed_15
Caption: Supplemental data set 3
Genes (61): FTH1, SPRR2F, ZNF106, KLK7, SAMD9, CXCL6, KRT18, SH2D4A, KRT80, CLPX, IFI27, ALOX12, NCF1, SPRR1A, KLK6, MARCKS, PSAP, MT-CYB, B2M, TRIM69, ELMO1, RANBP9, FAU, KLHL2, OASL, CPA4, KRT15, HSP90AB1, ARFGAP3, PER3, TINAGL1, PITX1, MT-ATP6, MT-CO2, IFI6, MT-ND2, KLF4, HBB, KLF6, FER1L6, RSAD2, MT-ND4, SPRR1B, XAF1, HLA-B, SPINK6, TGFA, AQP3, HSH2D, MT-ND1, IFI44, SPINK7, DHX35, SLPI, SACK1D, KRT6A, SLC4A7, FTL, DLX5, SERINC2, PALLD
